Gene lists read by software from the paper's tables and supplementary files (Rummagene). Names were converted to human gene symbols, whatever the organism studied; row order is not kept.

Genes (21): GRIP1, CDH11, SORBS2, DIDO1, GABBR1, ZIC2, CASZ1, MYOM3, NRP2, CNTNAP5, TNNT2, KCNK10, EPHA5, LRCH4, IL10RB, ITGB1, PARG, CD99L2, CD302, PBX1, ENOX1
Column: nihms289433.pdf-0-Ortholog

Genes (13): FRAS1, NEO1, NFATC3, ELAPOR1, ATP1B2, FGF13, MEGF6, ARHGEF25, EPN2, GPM6B, TEX261, SH3KBP1, RYR1
Column: nihms289433.pdf-1-Ortholog

Genes (34): FRAS1, PARG, NEO1, CD302, GRIP1, DIDO1, NFATC3, CD99L2, SH3KBP1, ITGB1, ARHGEF25, MYOM3, ELAPOR1, ENOX1, GABBR1, ATP1B2, SORBS2, CDH11, EPN2, ZIC2, EPHA5, RYR1, NRP2, FGF13, CNTNAP5, PBX1, MEGF6, KCNK10, CASZ1, LRCH4, TEX261, TNNT2, IL10RB, GPM6B
Column: nihms289433.nxml--Ortholog
Caption: knockdown of endogenous loci by a trapping vector in zebrafish for the first time (**Table 1**)  Gene disruptions of GBTsThe column categories present data for each molecularly characterized GBT line. The putative human ortholog (GBT0137 lists the putative mouse ortholog) and putative zebrafish (zf) co-ortholog are listed. % mRNA denotes the relative mRNA remaining in homozygous GBT larvae; in some cases, the transposon inserts into an exon directly disrupting the transcript. Fusion tag lists the seven proximal amino acids at the fusion site with mRFP. Pos indicates the relative position of the truncation in the predicted wild-type protein; for a description of special fusions a, b, and c please refer to the methods. LG, linkage group; DPF, days post-fertilization; HV, homozygous viable as adults; sih, silent heart; nic, nicotine response; swim, reduced swimming; fin, fin malformation; ND, no dataTREK2TNNT2EPHA5CASZ1SORBS2ITGB1CDH11GABBR1CD99L2C14ORF102PBX1CNTNAP5LRCH4PARGHOXA clusterIL10RBMYOM3GRIP1ENOX1DIDO1CD302NRP2ZIC2eef1a1GPM6BEPN2KIAA1324FRAS1ATP1B2FGF13GEFTNEO1TEX261SH3KBP1MEGF6NFATC3RYR1

Genes (9): SH3KBP1, ATP1B2, TEX261, FGF13, RYR1, ARHGEF25, NEO1, MEGF6, NFATC3
Column: NIHMS289433-supplement-2.pdf-0-FRAS1

Paper: PMC3306164
